Paper: PMC13560938
Gene lists read by software from the paper's tables and supplementary files (Rummagene). Names were converted to human gene symbols, whatever the organism studied; row order is not kept.

Column: v1.xml-TABLE_2-Gene
Genes (34): AMOTL2, ARHGAP39, BAZ1B, BCL7B, BUD23, C8orf82, CCDC166, CFAP410, CRYGS, DNAJB11, DNAJC30, FAM120A, FZD9, HGH1, IGF2BP2, LRRC14, MAF1, MAPK15, MKS1, MLXIPL, NINJ1, PFKL, PIK3R6, PROCR, RECQL4, SENP2, SHARPIN, STX1A, SUSD3, TBCCD1, TBL2, TRA2B, VPS37D, WNK2
